Gene lists read by software from the paper's tables and supplementary files (Rummagene). Names were converted to human gene symbols, whatever the organism studied; row order is not kept.

Genes (6): IL6, ABCG1, HMGCR, TLR4, ABCA1, LDLR
Column: nutrients-06-02650.nxml--Gene
Caption: USA. Primer sequences were designed according to the GenBank database, and are presented in **Table 1**  Quantitative real-time RT-PCR primer sequencesABCA1ABCG1HMGCRIL-1βIL-6LDLRTLR4TNFα18S RNA

Paper: PMC4113762
